Gene lists read by software from the paper's tables and supplementary files (Rummagene). Names were converted to human gene symbols, whatever the organism studied; row order is not kept.

Genes (56): ACTG1, ANP32B, AURKB, BIRC5, CDC20, CDK1, CDKN3, CENPF, CENPM, CKS1B, CKS2, CORO1A, CXCL13, DEK, DUT, ENO1, GAPDH, GCG, H2AZ1, H2AZ2, H4C3, HMGA1, HMGB1, HMGB2, HMGN1, HMGN2, IDH2, KPNA2, MCM7, MKI67, MZB1, NUSAP1, PCLAF, PCNA, PFN1, PGAM1, PTTG1, RAN, RANBP1, RPA3, RRM2, SLC25A5, SMC4, SNRPB, SNRPD1, STMN1, TCL1A, TK1, TOP2A, TUBA1B, TUBB, TUBB4B, TYMS, UBE2C, UBE2S, ZWINT
Column: Supplementary_Data2.pdf-0-Unnamed_2

Genes (58): ANP32E, ASF1B, ASPM, ATP5MC3, C12orf75, CALM3, CBX3, CCDC167, CCNA2, CCNB1, CCNB2, CDKN2A, CDT1, CENPW, CFL1, CLSPN, COL11A1, COX5A, COX8A, DDX39A, DHFR, DNAJC9, DNMT1, DTYMK, EZH2, FEN1, H2AX, HNRNPA2B1, IRAG2, JPT1, LSM4, LSM5, MAD2L1, MCM3, MRPL51, NASP, NPM1, NUCKS1, NUDT1, PARP1, PHF19, PPIA, PTMA, SIVA1, SKA2, SLBP, SLC25A3, SMC2, SNRPE, SNRPF, SNRPG, SRSF3, TMEM106C, TMPO, TPI1, TPX2, UBE2T, USP1
Column: Supplementary_Data2.pdf-1-CARHSP1

Genes (52): ACTB, ARPC2, BNIP3, BTG1, C1orf162, CD63, CENPN, CENPU, COTL1, CST3, CTSD, CTSS, CXCL2, CXCL8, DUSP1, DUSP4, ERH, FBP1, FCGR3A, FCGRT, FOS, FTH1, FTL, GLUL, GPX1, HELLS, ID3, IL7R, ITM2B, JUN, JUNB, LGALS3, MGST1, MS4A7, NFKBIA, NPC2, NUPR1, PNRC1, PSAP, RNASE1, RNASET2, S100A11, S100A6, S100A9, SAT1, SERBP1, SERPINA1, SUB1, TIMP1, TSC22D3, TXNIP, ZFP36
Column: Supplementary_Data2.pdf-2-GINS2

Genes (56): AGR2, AIF1, ALDH2, APOE, ASAH1, C1QA, C1QB, C1QC, CD14, CD68, CFD, COXFA4L3, CSTB, CTSB, CTSL, CXCL3, ELF3, FABP4, FCER1G, FN1, G0S2, GPNMB, GPR183, GRN, HPGD, HSPA1A, IER3, IFI27, IGFBP7, IL1B, KRT19, LST1, LYZ, MARCO, MCEMP1, MGP, MS4A6A, MT1X, MUC1, NAPSA, PLAUR, S100A8, SCGB1A1, SCGB3A1, SCGB3A2, SELENOP, SFTA2, SFTPA1, SFTPA2, SFTPB, SFTPC, SLC34A2, SLPI, SOD2, TYROBP, WFDC2
Column: Supplementary_Data2.pdf-3-CD9

Genes (44): ATP5MC2, ATP5MG, B2M, CD79A, DERL3, DNAJB9, EEF1D, EIF1, FKBP11, FKBP2, H3-3B, HERPUD1, HINT1, HLA-E, HSP90B1, IGLL5, ITM2C, JCHAIN, JSRP1, MZB1, OAZ1, PIM2, PRDX4, RPL10, RPL15, RPL18, RPL18A, RPL3, RPL4, RPL6, RPL7A, RPL8, RPLP1, RPS4X, RPS5, SEC11C, SERF2, SPCS2, SPCS3, SSR4, TNFRSF17, TPT1, UBB, XBP1
Column: Supplementary_Data2.pdf-4-IGHG3

Genes (58): ATP5F1E, BTF3, CCNI, CHCHD2, CLIC1, COX4I1, COX7C, DDX5, EIF3E, FAU, HMGB1, HNRNPA1, HNRNPA2B1, HSPA8, ITM2B, MT-CYB, MT-ND2, MT-ND3, NACA, NPM1, PFDN5, RACK1, RPL10A, RPL13, RPL21, RPL23A, RPL24, RPL27A, RPL29, RPL35, RPL35A, RPL36, RPL36A, RPL37A, RPL41, RPL5, RPS10, RPS11, RPS14, RPS15, RPS15A, RPS16, RPS17, RPS18, RPS19, RPS2, RPS28, RPS6, RPS7, RPS8, RPS9, SKP1, SRP14, SUMO2, TOMM7, TPM3, UQCRB, YBX1
Column: Supplementary_Data2.pdf-5-TMA7

Genes (57): ACTG1, ALDOA, ARHGDIB, ARPC1B, ARPC2, ARPC3, CALM1, CALM2, COMMD6, EEF1A1, GAPDH, H3-3A, HLA-A, MT-ATP6, MT-CO2, MT-CO3, MT-ND1, MT-ND4, MYL12B, MYL6, NAP1L1, PABPC1, PPIA, PTMA, RPL11, RPL12, RPL13A, RPL14, RPL19, RPL22, RPL23, RPL26, RPL27, RPL28, RPL30, RPL31, RPL32, RPL34, RPL37, RPL38, RPL39, RPL9, RPLP2, RPS12, RPS13, RPS20, RPS21, RPS23, RPS24, RPS25, RPS27, RPS27A, RPS29, RPS3, RPS3A, RPSA, UBA52
Column: Supplementary_Data2.pdf-6-RPL7

Genes (58): ACTB, ANXA1, ATP6V0E1, BTG1, CAPZB, CD37, CD52, CDC42, CFL1, CORO1A, COTL1, COX6C, DEK, EEF1B2, EIF3H, EIF3K, ENO1, EVL, FTH1, FUS, FYB1, GPX4, HLA-B, HLA-DPB1, HMGN2, HNRNPC, HNRNPDL, HNRNPK, HSP90AA1, HSP90AB1, IFITM2, LAPTM5, LRRFIP1, MT-ND5, MYL12A, NOP53, PFN1, PPDPF, PSMA7, PTPRC, RAC1, REL, S100A10, S100A11, S100A4, S100A6, SARAF, SH3BGRL3, SNRPD2, SOD1, SRSF5, TAGLN2, TMSB10, TMSB4X, TRIR, UBE2D3, YWHAB, YWHAZ
Column: Supplementary_Data2.pdf-7-MT-CO1

Genes (57): ACTR3, ARL6IP5, ARPC5, ATP6V1G1, BRK1, CAP1, CIB1, COX5B, COX6B1, COX8A, COXFA4, CSTB, DAZAP2, DBI, EIF3F, ELOB, FKBP1A, FLNA, FOXP1, FTL, FXYD5, HCST, HLA-DRA, HLA-DRB1, ID2, IL32, ITGB2, LCP1, LDHA, LDHB, LITAF, LY6E, MORF4L1, MSN, NDUFS5, PKM, PLAAT4, PNRC1, PRR13, RAN, RGS10, RHOA, RPS26, RTN4, SAP18, SDCBP, SEPTIN7, TLE5, TPI1, TSPO, TUBA1A, TUBA1B, UBXN1, UQCR11, VAMP8, VIM, ZFP36L1
Column: Supplementary_Data2.pdf-8-HMGN1

Genes (58): ACTR2, ALOX5AP, APLP2, APRT, ARL4C, ARPC4, ATP1A1, C1orf162, CD2, CD3E, CD44, CD99, CNBP, CTSC, CYRIB, DOK2, EML4, GIMAP4, GIMAP7, GLUL, GMFG, GPSM3, GSN, HIGD2A, HLA-DRB5, HNRNPA0, HNRNPU, IFITM3, IL7R, JUNB, LAMTOR4, LTB, MACROH2A1, MBNL1, MT2A, MYH9, NEDD8, NUCKS1, PCBP1, PGK1, POMP, RBM39, RHOC, RHOG, RNF213, RPS4Y1, SAT1, SEPTIN9, SF1, SLC25A3, SON, SRSF3, SRSF7, ST13, TBCA, TPSB2, TUBB, ZEB2
Column: Supplementary_Data2.pdf-9-HLA-DPA1

Genes (58): ANP32B, ANXA11, ANXA2, ARID4B, ARL6IP1, ATP6V1F, BLOC1S1, BZW1, CD3D, CD3G, CD48, CD7, CD81, CEBPD, CELF2, COX7B, CST7, CTSD, DNAJB6, EID1, EIF4G2, FCGR3A, FYN, GNAI2, HLA-DMB, HLA-DQB1, HNRNPA3, HNRNPF, KLF4, KMT2E, LAMP1, LCK, LEPROTL1, MBP, MICOS10, MYO1F, NCOR2, NDUFB2, PRRC2C, PTMS, RBM3, SELENOW, SERPINA1, SERPINB1, SET, SLC25A5, SLC2A3, SNRPB, SNRPF, SNX3, SRRM1, SUMO1, TMEM123, UCP2, UQCR10, VASP, WSB1, ZFP36L2
Column: Supplementary_Data2.pdf-10-CCND3

Genes (56): AIF1, AKAP13, AP2S1, ATP5PD, BBLN, BCL2A1, BRI3, CAPG, CAST, CD247, CD53, CD69, CD83, CEBPB, CLTA, CRIP1, CST3, CTSL, CXCL2, DNAJA1, DYNLL1, EIF3G, EMP2, GNB2, GPX1, GSTK1, GZMM, H2AZ1, HLA-DQA1, HOPX, HSPE1, ITGB1, JPT1, KLF6, LAT, LIMD2, LST1, LYAR, MGST1, MS4A7, PPP1CB, PTGES3, RAP1A, S100A13, SCP2, SERBP1, SH3BGRL, SNRPE, SNRPG, SRGN, SRSF2, STK17A, SYF2, TKT, TRA2B, VAPA
Column: Supplementary_Data2.pdf-11-NAMPT

Genes (56): ABRACL, ALDH2, ARGLU1, ATP1B1, ATP1B3, CALM3, CARD16, CCL5, CD14, CHMP1B, CKLF, CLEC2D, DDX24, ELF1, EMP3, ENSA, EPCAM, FCER1G, GNAS, GSTO1, GZMA, HMGB2, HPGD, IDS, IER3, IFI16, LAMTOR1, LAMTOR5, LGALS3, LGALS3BP, MS4A6A, N4BP2L2, NDUFB9, NKG7, NOP10, NR4A2, PIK3IP1, PLAUR, PLIN2, PPP1CA, PRF1, PSMB9, PTP4A2, RAC2, RBM8A, S100A14, S100A9, SELL, SOX4, SPOCK2, STMN1, TXN, TXNIP, TYROBP, VAMP2, YWHAQ
Column: Supplementary_Data2.pdf-12-DRAP1

Genes (58): ACAP1, ANXA5, APOE, C1QC, CCL18, CCL20, CCL4, CD63, CD68, CD74, CD9, CEACAM6, CFD, CLDN4, CLEC2B, CMC1, COXFA4L3, CREM, CTSB, CXCL3, CXCL8, CXCR4, CYB5A, ELF3, FABP4, FABP5, FN1, GCHFR, GZMH, HLA-F, IL1B, KLRB1, KLRD1, KRT19, KRT7, KRT8, MARCO, MCEMP1, MDK, MGP, MT1E, MT1X, NFKBIA, NUPR1, OCIAD2, PNISR, PPP2R5C, PTGDS, PYCARD, RNASE1, S100A8, SFTPC, SLC34A2, SOD2, STK17B, STXBP2, TNFAIP3, WFDC2
Column: Supplementary_Data2.pdf-13-C8orf4

Genes (35): AGR2, ASAH1, C1QA, C1QB, CCL4L2, CLU, CTSW, CTSZ, DNAJB1, FAM177A1, FBP1, GNLY, GPNMB, GPR183, GRN, GZMK, HLA-DMA, HSPB1, IRF1, KRT18, LMNA, LSP1, LYZ, MARCKSL1, MUC1, PRDX1, SAMSN1, SCGB3A2, SELENOP, SFTA2, SFTPA1, SFTPA2, SLPI, SPI1, STK4
Column: Supplementary_Data2.pdf-14-PLAC8

Genes (42): ACTG1, BIRC5, C1QC, CCNA2, CD14, CD63, CDKN2A, CTSD, CTSL, CTSS, CXCL13, CXCL2, CXCL3, CXCL8, DUSP1, FCGR3A, FCGRT, FOS, GCG, HMGB1, HMGB2, HMGN2, IL1B, IL7R, JUN, LGALS3, MARCO, NFKBIA, PLAUR, PPIA, PTMA, S100A11, S100A6, S100A8, S100A9, SCGB3A1, SIVA1, SLPI, TSC22D3, TXNIP, TYROBP, WFDC2
Column: Supplementary_Data2.pdf-105-Gene

Genes (38): ANXA1, B2M, C1QA, C1QB, CALM1, CD79A, CDC42, CTSB, FABP4, FCER1G, GRN, HLA-A, HLA-B, HLA-DPB1, HLA-E, HSP90AA1, HSP90AB1, HSP90B1, HSPA1A, HSPA8, IFI27, IFITM2, LRRFIP1, LST1, MUC1, PSMA7, PTPRC, RACK1, RPL19, RPS19, S100A10, SFTPA1, SFTPA2, TMSB10, TMSB4X, TNFRSF17, TPT1, XBP1
Column: Supplementary_Data2.pdf-106-LYZ

Genes (47): ANXA2, BCL2A1, CD247, CD37, CD3D, CD3E, CD3G, CD48, CD53, CD81, CEBPB, CEBPD, COX5B, ELOB, FYN, GMFG, GNAI2, GNB2, GZMM, HCST, HLA-DMB, HLA-DPA1, HLA-DQA1, HLA-DQB1, HLA-DRA, HLA-DRB1, HLA-DRB5, IFITM3, IL32, ITGB1, ITGB2, LAT, LCK, LTB, MYH9, NAMPT, NCOR2, PCBP1, RAC1, RHOA, S100A13, SOD1, TPSB2, UBXN1, UCP2, VASP, VIM
Column: Supplementary_Data2.pdf-107-REL

Genes (29): ACAP1, CARD16, CCL18, CCL20, CCL4, CCL4L2, CCL5, CD74, CLDN4, CXCR4, ELF1, FABP5, GNLY, HLA-DMA, HLA-F, IFI16, IRF1, KLRD1, MDK, NR4A2, PPP1CA, PRDX1, PRF1, PTGDS, PYCARD, RAC2, S100A14, SPI1, TNFAIP3
Column: Supplementary_Data2.pdf-108-CKLF

Genes (46): ACTG1, ANXA2, BIRC5, CCNA2, CD37, CD3D, CD3G, CD48, CD79A, COX5B, FCGRT, GMFG, HLA-DMB, HLA-DPA1, HLA-DPB1, HLA-DQB1, HLA-DRA, HLA-DRB1, HLA-DRB5, HMGB1, HMGB2, HSP90AA1, HSPA1A, IL32, IL7R, LCK, LGALS3, LST1, LTB, PCBP1, PLAUR, PPIA, PTMA, PTPRC, RAC1, RPS19, S100A10, S100A11, S100A6, SCGB3A1, SOD1, TMSB10, TNFRSF17, VASP, WFDC2, XBP1
Column: Supplementary_Data2.pdf-109-ID

Genes (9): CCL20, CEBPB, ITGB1, LGALS3, LST1, RPS19, SOD1, WFDC2, XBP1
Column: Supplementary_Data2.pdf-111-Unnamed_0; Supplementary_Data2.pdf-113-Gene

Paper: PMC11998079
